Paper: PMC6567461
Gene lists read by software from the paper's tables and supplementary files (Rummagene). Names were converted to human gene symbols, whatever the organism studied; row order is not kept.

Column: 40246_2019_Article_212.nxml--Unnamed_10
Caption: gene-based association analyses using PLINK set-based tests, and the results are listed in Table **3**  Top 30 genes from PLINK-set based test of post-RT pain among breast cancer patientsEIF4G1FAM131AGRID2IPNMUR2OR10V1CYP4F22LECT1LDHAL6BPPP2R3BPRKCDBPTRIM64COR52N1PDE4DPRPH2RFFLOR4C12MMADHCOR4A47MPOOSBPANAPC13CEP63ROD1SLC20A2MAP4K3MGST3CLRN2FOLH1GUCY1A3UNC119B
Genes (17): COBL DGKB DOCK10 EGFL6 FHIT GLIS3 HDAC9 HS3ST1 LAMC3 LHX1 LOXHD1 NPAS3 PLEKHH2 RFFL TPBG TYR VGLL4

Column: 40246_2019_Article_212.nxml--Gene_symbol
Genes (30): ANAPC13 CAVIN3 CEP63 CLRN2 CNMD CYP4F22 EIF4G1 FAM131A FOLH1 GRID2IP GUCY1A1 LDHAL6B MAP4K3 MGST3 MMADHC MPO NMUR2 OR10V1 OR4A47 OR4C12 OR52N1 OSBP PDE4D PPP2R3B PRPH2 PTBP3 RFFL SLC20A2 TRIM64C UNC119B
